Paper: PMC13058466
Source: Rummagene, which extracts columns of genes from supplementary tables. Genes are given as human symbols even where the study used another organism, and not in the table's order.

Column: v2.xml-Table_3-Gene
Genes (8): C8orf34, FGFBP2, FKBP5, GADD45B, HSPA2, KLF15, SEC14L1, SLCO2A1
